Paper: PMC12142956
Gene lists read by software from the paper's tables and supplementary files (Rummagene). Names were converted to human gene symbols, whatever the organism studied; row order is not kept.

Column: 12920_2025_Article_2172.nxml-Table_2-Key_Genes
Genes (11): TERT, EGFR, TP53, ERBB2, PIK3CA, MYC, FHIT, PTEN, CDKN2A, DLC1, RB1
